Gene lists read by software from the paper's tables and supplementary files (Rummagene). Names were converted to human gene symbols, whatever the organism studied; row order is not kept.

Genes (42): FABP5 FGA DCD CAMP APOE ALB ANG DSP CALML5 HRG F2 APOC3 PIP APOA1 SGO1 LYZ APOL1 CLU VTN PON1 APOC2 APOC4 PF4 APOM APOA4 APOB APOA2 SELENOP PF4V1 PPBP TTR APOA5 FLG2 APOH SAA2 S100A8 APOD HRNR C3 APOC1 PCYOX1 SBSN
Column: jat-32-226.nxml-Table_2-Protein_short_name

Paper: PMC11802255
